Gene lists read by software from the paper's tables and supplementary files (Rummagene). Names were converted to human gene symbols, whatever the organism studied; row order is not kept.

Genes (26): COX11, COX7C, COX17, SDHD, SDHA, COX7B2, COX6B1, COX7A2, COX8A, COX7A2L, COX6B2, SDHC, COX8C, COX6A2, COX5A, MT-CO1, SDHB, COX7A1, MT-CO3, COX5B, COX7B, MT-CO2, COX6A1, COX10, COX15, COX6C
Column: fgene-09-00634.nxml--Gene_1
Caption: OXPHOS gene regions and the mitochondria was evaluated for any evidence of variations. Table **5**  Six SNP missense variants were identified in Mus musculus strains that contain varying degrees of admixtureGeneATP5G1ATP6V0A1ATP6V0A4ATP6V1DNdufs7Uqcr10

Genes (40): ATP5PO, ATP6V1G2, ATP6V1C2, ATP5PB, ATP6V1F, ATP6AP1, ATP5MC2, ATP6V1H, ATP5F1A, ATP5F1E, ATP6V0D1, MT-ATP8, ATP6V0E2, ATP6V0B, ATP5MC3, ATP6V1G3, ATP5PD, ATP6V0E1, ATP6V0A2, ATP5F1D, ATP6V1E2, ATP5F1B, ATP6V0A4, ATP5PF, ATP6V1B1, ATP5ME, ATP6V1C1, ATP5F1C, ATP6V1A, ATP6V1G1, ATP5MF, ATP6V1E1, ATP5MC1, ATP6V1D, ATP6V0C, ATP5MG, ATP6V1B2, MT-ATP6, ATP6V0D2, ATP6V0A1
Column: fgene-09-00634.nxml--Gene_2

Genes (73): ATP5MG, ATP5PD, ATP6V0A4, ATP6V1B2, COX8A, ATP6V0B, MT-ND4, SDHD, MT-ND6, ATP6V1G2, ATP6V0E2, COX8C, MT-ATP8, MT-ND5, COX6A2, COX7A2, ATP5PB, COX11, ATP5ME, ATP6V0E1, MT-ND2, ATP5MC3, ATP6V1E1, ATP6V0A1, MT-CO2, MT-ND3, ATP6V1G3, ATP6V1H, ATP6V0A2, COX7A2L, ATP5MC1, COX6A1, ATP6V1F, COX6C, COX7B2, MT-ATP6, COX5B, ATP6V1C1, MT-ND1, SDHC, ATP6AP1, COX6B2, SDHA, COX6B1, COX5A, ATP5MF, SDHB, ATP6V1D, ATP6V0C, ATP5F1C, ATP6V0D1, ATP6V1G1, COX7B, ATP6V0D2, ATP5F1A, ATP5F1E, COX10, MT-CO1, ATP6V1B1, ATP6V1E2, COX15, ATP5F1D, ATP5PF, ATP5PO, MT-CO3, COX17, ATP6V1A, COX7A1, MT-ND4L, COX7C, ATP6V1C2, ATP5F1B, ATP5MC2
Column: Table_1.XLSX-supp_table_S1-Unnamed_1
Caption: CALB/RkJ is a M. m. domesticus dominant strain with M. m. castaneus making up ~2**1**  Click here for additional data file

Paper: PMC6299042
